Source: Rummagene, which extracts columns of genes from supplementary tables. Genes are given as human symbols even where the study used another organism, and not in the table's order.

Genes (10): ADAMTS6, PURG, GAGE2B, KRT17, CPS1, CFAP251, KRTAP20-3, TM4SF1, B3GNT7, NTS
Column: KBIE_12_1917981.nxml--Gene
Caption: WDR66, B3GNT7, KRTAP20-3 and the mostly down-regulated genes are CPS1, TM4SF1, GAGE2B, KRT17, NTS (**Table 1**)  Top ranking list of up-related and down-related genes sepsis-induced ARDSPURGADAMTS6WDR66B3GNT7KRTAP20-3CPS1TM4SF1GAGE2BKRT17NTS

Paper: PMC8806268
